Paper: PMC7772531
Source: Rummagene, which extracts columns of genes from supplementary tables. Genes are given as human symbols even where the study used another organism, and not in the table's order.

Column: mmc1.xlsx-DOWN_LGG_-_UP_GBM-Unnamed_1
Genes (41): HGF EGF IL7 MYC COL4A6 LPAR1 LPAR3 ITGA1 PDGFRB ITGA7 COL1A2 FGFR3 FGF5 EFNA5 EREG VEGFA ERBB4 FLT3LG CREB3L2 FN1 COL6A2 FGF7 COL6A1 ITGA11 DDIT4 COL6A3 THBS3 PDGFA GHR COL1A1 ANGPT1 LAMA4 ITGA2 ITGA10 IL6 CSF1R PDGFRA LPAR6 THBS4 GNG2 CSF1

Column: mmc1.xlsx-DOWN_LGG_-_UP_GBM-Unnamed_2
Genes (36): THBS4 ATP6V0E2 THBS3 ITGA10 COL6A2 TCF7 COL6A1 FZD8 HDAC6 PTGS2 COL1A1 HLA-C CREB3L2 FOXO1 HDAC9 HES6 COL6A3 ITGA7 FN1 LAMA4 HEY1 WNT5A WNT7B COL4A6 ATP6V1B1 HLA-A VEGFA PRKACG PDGFRB STAT2 ITGA2 HLA-B ITGA1 ITGA11 EGF COL1A2

Column: mmc1.xlsx-DOWN_LGG_-_UP_GBM-Unnamed_3
Genes (30): COL1A1 ITGA7 PDGFRA COL6A3 SHC4 PDGFA ITGA1 PDGFRB COL6A1 JUN LAMA4 EGF PARVG COL4A6 FLNC ITGA2 FN1 COL6A2 VEGFA SHC3 COL1A2 THBS3 DOCK1 THBS4 ITGA11 PARVB HGF ITGA10 MAPK10 FYN

Column: mmc1.xlsx-DOWN_LGG_-_UP_GBM-Unnamed_4
Genes (30): FOS CACNA1G JUN EGF ANGPT1 PRKACG MYC CSF1R FGF5 MAPK10 CSF1 PLA2G4A ERBB4 EREG IRAK4 PDGFRB FGF7 EFNA5 RPS6KA2 FGFR3 IL1B FLT3LG RPS6KA6 VEGFA CACNA2D1 HGF DUSP6 PDGFA PDGFRA FLNC

Column: mmc1.xlsx-DOWN_LGG_-_UP_GBM-Unnamed_5
Genes (20): VCAN ALCAM HLA-C NECTIN3 HLA-A CDH3 PDCD1LG2 LRRC4C HLA-B SELL NLGN1 PECAM1 CD274 VCAM1 NLGN4Y SDC4 SDC3 NLGN4X NTNG1 NRXN2

Column: mmc1.xlsx-DOWN_LGG_-_UP_GBM-Unnamed_6
Genes (17): THBS3 THBS4 ITGA11 CD47 COL6A3 SDC4 COL4A6 LAMA4 COL6A2 ITGA10 ITGA7 COL1A1 COL1A2 ITGA1 COL6A1 FN1 ITGA2

Column: mmc1.xlsx-DOWN_LGG_-_UP_GBM-Unnamed_7
Genes (17): PLCD1 COL1A2 FN1 CCL2 JUN VCAM1 EGR1 COL4A6 CXCL8 SERPINE1 IL1B MAPK10 VEGFA FOXO1 PRKCD COL1A1 IL6

Column: mmc1.xlsx-DOWN_LGG_-_UP_GBM-Unnamed_8
Genes (16): MAPK10 PTGS2 IL6 FOS CCL2 IL1B MMP14 SOCS3 BCL3 TNFRSF1B VCAM1 JUN CSF1 CX3CL1 CREB3L2 LIF

Column: mmc1.xlsx-DOWN_LGG_-_UP_GBM-Unnamed_9
Genes (11): IL6 HGF THBS3 CCL2 IL1B PECAM1 THBS4 LRP1 VCAM1 GYPC CXCL8

Column: mmc1.xlsx-DOWN_GBM_-_UP_ACBRI371-Nicotine_addiction
Genes (10): GRIA1 GABRB2 GRIN1 CACNA1A GABRB3 GABRA4 GABRA1 SLC17A7 CACNA1B GRIN2B

Column: mmc1.xlsx-DOWN_GBM_-_UP_ACBRI371-Malaria
Genes (8): TLR2 TLR4 HBB ITGAL COMP ITGB2 CD40 CD36

Column: mmc1.xlsx-DOWN_GBM_-_UP_ACBRI371-Circadian_entrainment
Genes (14): CACNA1H GRIN2B RYR3 CAMK2B ADCY1 GRIN1 PRKCB RPS6KA5 KCNJ3 CACNA1I GNG7 KCNJ9 RYR2 GRIA1

Column: mmc1.xlsx-DOWN_GBM_-_UP_ACBRI371-Morphine_addiction
Genes (13): GABRB2 KCNJ9 ADCY1 KCNJ3 CACNA1B OPRM1 GNG7 GABRA1 CACNA1A PRKCB GABRA4 PDE1B GABRB3

Column: mmc1.xlsx-DOWN_GBM_-_UP_ACBRI371-Pertussis
Genes (10): C1QA IRF8 C1QB ITGB2 CXCL6 PYCARD C1QC CD14 TLR4 MAPK13

Column: mmc1.xlsx-DOWN_GBM_-_UP_ACBRI371-GABAergic_synapse
Genes (11): GABRB2 GABRA4 PRKCB GABRB3 CACNA1A CACNA1B GABRA1 GNG7 SLC6A1 ADCY1 SLC12A5

Column: mmc1.xlsx-DOWN_GBM_-_UP_ACBRI371-Calcium_signaling_pathway
Genes (21): PRKCB PDE1B CACNA1I CAMK2B RYR3 SLC8A3 SLC8A2 GRM5 ATP2B2 OXTR CACNA1H CACNA1E ADCY1 CACNA1A GRIN1 CACNA1B RYR2 GNA14 ERBB3 PTAFR ADRA1A

Column: mmc1.xlsx-DOWN_GBM_-_UP_ACBRI371-Glutamatergic_synapse
Genes (13): GRIN1 ADCY1 SLC17A7 PRKCB GRM3 CACNA1A KCNJ3 GRM5 SLC1A2 GRIN2B GRIA1 GNG7 PLA2G4F

Column: mmc1.xlsx-DOWN_GBM_-_UP_ACBRI371-Retrograde_endocannabinoid_signaling
Genes (16): KCNJ9 SLC17A7 GABRA1 PRKCB CACNA1A GABRB3 COXFA4L2 GABRB2 GRIA1 GNG7 KCNJ3 MAPK13 GABRA4 GRM5 ADCY1 CACNA1B

Column: mmc1.xlsx-DOWN_GBM_-_UP_ACBRI371-Neuroactive_ligand-receptor_interaction
Genes (23): GABRB2 CHRNA1 GRM3 OPRM1 PTAFR FPR3 GABRB3 GRIN2B GABRA1 GRIA1 GLRA3 ADRA1A PRLR P2RY2 GRIN1 P2RY10 OXTR APLNR S1PR1 CALCR GABRA4 NPFFR2 GRM5

Column: mmc1.xlsx-DOWN_LGG_-_UP_ACBRI371-Nicotine_addiction
Genes (14): GABRB1 GABRA1 GRIA4 GRIA3 GABRB2 GRIA1 GABRG2 GABRG1 CACNA1B GRIN2B GABRA2 GABRA4 GABRA5 GRIA2

Column: mmc1.xlsx-DOWN_LGG_-_UP_ACBRI371-ECM-receptor_interaction
Genes (21): ITGA7 COL6A3 SPP1 VWF CD47 RELN ITGA1 LAMA3 COL4A6 COL1A1 COL4A2 ITGA4 COL4A1 ITGA8 LAMA2 LAMA4 ITGB6 SDC4 CD44 SV2C SV2B

Column: mmc1.xlsx-DOWN_LGG_-_UP_ACBRI371-Cell_adhesion_molecules_CAMs
Genes (36): SDC3 CNTN2 SDC2 ALCAM CDH3 ITGB2 NRCAM NLGN1 ITGA4 NTNG1 CLDN3 ITGA8 NECTIN3 CD34 CD274 NCAM2 VCAN SDC4 HLA-A ESAM CDH5 CLDN11 LRRC4C LRRC4 F11R PECAM1 CLDN4 VCAM1 CLDN15 NLGN4X VTCN1 NRXN1 CNTN1 CDH1 PTPRC ITGAL

Column: mmc1.xlsx-DOWN_LGG_-_UP_ACBRI371-Staphylococcus_aureus_infection
Genes (13): C3AR1 ITGAL C1S CFI CFH C1QC C1QB FCGR2A PTAFR FCGR3A C1QA FGG ITGB2

Column: mmc1.xlsx-DOWN_LGG_-_UP_ACBRI371-Morphine_addiction
Genes (21): PDE10A GABRA1 ADCY2 PRKCB PDE4D ADORA1 GRK5 GNG3 ADCY8 GABRA2 GABRG2 GABRB1 PDE3A GNG2 GABRG1 GABRA4 GABRB2 PDE4B GABRA5 KCNJ9 CACNA1B

Column: mmc1.xlsx-DOWN_LGG_-_UP_ACBRI371-Pertussis
Genes (17): C1QC C1QA CXCL8 CD14 CXCL5 CXCL6 IL1B C1QB TLR4 FOS LY96 C1S IL1A MAPK10 MAPK13 IRAK4 ITGB2

Column: mmc1.xlsx-DOWN_LGG_-_UP_ACBRI371-ErbB_signaling_pathway
Genes (19): TGFA MAPK10 MYC AREG CDKN1A SHC3 NRG3 PAK3 NRG1 ERBB3 EGF CAMK2A BTC ERBB4 SHC4 PRKCB CAMK2D EREG SHC2

Column: mmc1.xlsx-DOWN_LGG_-_UP_ACBRI371-Leishmaniasis
Genes (16): FCGR2A MAPK13 IL1A ITGA4 PRKCB CYBA PTGS2 FCGR3A TLR2 FOS IRAK4 IL1B PTPN6 ITGB2 CYBB TLR4

Column: mmc1.xlsx-DOWN_LGG_-_UP_ACBRI371-Focal_adhesion
Genes (31): LAMA2 COL6A3 ITGB6 RELN PRKCB SHC3 LAMA4 ITGA7 EGF PARVG COL4A1 COL4A2 ITGA8 LAMA3 MAPK10 CAV1 MYLK RAC2 PARVB VWF CCND1 VAV3 COL1A1 SPP1 KDR PAK3 ITGA1 SHC4 COL4A6 SHC2 ITGA4

Column: mmc1.xlsx-DOWN_LGG_-_UP_ACBRI371-Neuroactive_ligand-receptor_interaction
Genes (39): GRIA3 GRM3 C3AR1 GRIK2 GABRG1 GABRA1 LPAR1 SSTR2 F2RL1 ADORA1 LPAR6 NPFFR2 GABRA2 P2RY2 TACR1 GABRA4 PTAFR GRIN2B GABRG2 PTGFR CALCRL GRIA4 NPY1R LPAR4 GABRB2 GRIA2 VIPR1 EDNRB GRIA1 OXTR CALCR GABRA5 GABRB1 EDNRA CNR1 ADCYAP1R1 ADRA1B GRIK1 APLNR

Column: mmc1.xlsx-UP_ACBRI371_CPT-p53_signaling_pathway
Genes (9): PPM1D PIDD1 TP53I3 DDB2 SESN1 GADD45A BBC3 MDM2 CDKN1A

Column: mmc1.xlsx-UP_ACBRI371_CPT-Colorectal_cancer
Genes (7): BBC3 GADD45A EREG CDKN1A AREG DDB2 AKT3

Column: mmc1.xlsx-UP_ACBRI371_CPT-RNA_degradation
Genes (6): BTG2 CNOT3 BTG1 SKIC2 PARN DCP1B

Column: mmc1.xlsx-UP_ACBRI371_CPT-Small_cell_lung_cancer
Genes (7): TRAF4 CDKN1A TRAF1 AKT3 BIRC3 GADD45A DDB2

Column: mmc1.xlsx-UP_ACBRI371_CPT-NF-kappa_B_signaling_pathway
Genes (7): TRAF1 TNFAIP3 BIRC3 NFKB2 CXCL2 RELB PIDD1

Column: mmc1.xlsx-UP_ACBRI371_CPT-TNF_signaling_pathway
Genes (7): LIF BIRC3 CXCL2 AKT3 TNFAIP3 CEBPB TRAF1

Column: mmc1.xlsx-UP_ACBRI371_CPT-Apoptosis
Genes (8): AKT3 TRAF1 BBC3 GADD45A DDIT3 NGF BIRC3 PIDD1

Column: mmc1.xlsx-DOWN_ACBRI371_CPT-Nicotine_addiction
Genes (19): GABRB1 GRIN1 GRIA2 GABRA2 SLC17A7 GRIA1 CACNA1B GRIN2A GABRB2 GABRG1 GABRA1 GABRB3 GABRA4 GRIA4 GRIN2B GRIA3 GABRE GABRD GABRG2

Column: mmc1.xlsx-DOWN_ACBRI371_CPT-Staphylococcus_aureus_infection
Genes (12): C1S FCGR3A C1QB FGG C5AR1 C1QC ITGAL ITGB2 FPR3 C3 ICAM1 C1QA

Column: mmc1.xlsx-DOWN_ACBRI371_CPT-GABAergic_synapse
Genes (18): GABRD GABRG2 GABRB2 GABRA4 GABRG1 ADCY1 SLC12A5 GABRB1 SLC6A1 GABRA2 CACNA1B GABRE KCNJ6 CACNA1D PRKCB GABRA1 GAD2 GABRB3

Column: mmc1.xlsx-DOWN_ACBRI371_CPT-Morphine_addiction
Genes (18): GABRB1 GABRG2 GABRE PDE4B PDE3B GABRA1 ADCY1 PDE1A GABRD GABRG1 GABRB3 CACNA1B KCNJ3 KCNJ6 GABRB2 PRKCB GABRA4 GABRA2

Column: mmc1.xlsx-DOWN_ACBRI371_CPT-Glutamatergic_synapse
Genes (22): SLC17A7 PLCB4 GRIA2 PLCB1 GRIA4 SHANK2 GRM3 KCNJ3 GRM7 CACNA1D GRIK1 ADCY1 GRM5 GRIA1 GRIN1 PRKCB SLC1A2 SHANK1 DLGAP1 GRIA3 GRIN2B GRIN2A

Column: mmc1.xlsx-DOWN_ACBRI371_CPT-Circadian_entrainment
Genes (18): GRIN1 CAMK2A PLCB1 GRIA1 GRIA4 GRIN2B KCNJ6 KCNJ3 PRKCB GUCY1A1 GRIA3 PLCB4 CAMK2B ADCY1 GRIN2A GRIA2 CACNA1D ADCYAP1R1

Column: mmc1.xlsx-DOWN_ACBRI371_CPT-Retrograde_endocannabinoid_signaling
Genes (27): CACNA1B GRIA2 GABRB3 GRIA3 GABRG2 GABRA1 GABRB1 MAPK13 ADCY1 MAPK10 GABRE KCNJ6 KCNJ3 GABRA2 GABRB2 GRM5 PLCB4 PLCB1 GABRG1 GRIA1 GABRD GABRA4 CACNA1D GRIA4 SLC17A7 PRKCB PTGS2

Column: mmc1.xlsx-DOWN_ACBRI371_CPT-Dopaminergic_synapse
Genes (20): CAMK2B CAMK2A GRIA3 MAPK13 KCNJ3 GRIA2 PLCB1 GRIA1 CACNA1D MAPK10 PRKCB PLCB4 MAOB PPP1R1B CACNA1B SCN1A GRIN2A KCNJ6 GRIA4 GRIN2B

Column: mmc1.xlsx-DOWN_ACBRI371_CPT-Cell_adhesion_molecules_CAMs
Genes (20): CDH1 NRXN1 NRXN2 CADM3 ITGB2 ITGA8 CLDN4 CDH5 VTCN1 VCAM1 NFASC LRRC4B NCAM1 CD4 PTPRC NEGR1 PECAM1 ICAM1 ITGAL PTPRM

Column: mmc1.xlsx-DOWN_ACBRI371_CPT-Neuroactive_ligand-receptor_interaction
Genes (29): GABRA4 P2RY2 GRIN2A GRIK1 C5AR1 GRIN2B GRIA1 FPR3 GRIA2 GRM5 GRIA4 PRLR GABRA1 ADCYAP1R1 GABRD GABRA2 TACR1 VIPR1 GABRG2 GRIN1 GRM3 GABRB2 GRIA3 GABRG1 GABRB1 APLNR GABRB3 GABRE GRM7

Column: mmc1.xlsx-DOWN_U138_CPT-African_trypanosomiasis
Genes (5): LAMA4 PLCB1 PRKCA VCAM1 APOL1

Column: mmc1.xlsx-DOWN_U138_CPT-Long-term_potentiation
Genes (7): PRKCA PLCB1 ITPR2 GRIN2A PPP3CA CAMK2D ADCY8

Column: mmc1.xlsx-DOWN_U138_CPT-Axon_guidance
Genes (18): SEMA3A EPHA7 CAMK2D NTNG1 EPHA3 SEMA5A SLIT2 PARD3 PPP3CA NRP1 SEMA6D PLXNA4 PTK2 FYN UNC5B ROBO1 PRKCA PDK1

Column: mmc1.xlsx-DOWN_U138_CPT-Gap_junction
Genes (9): ADCY8 PRKCA EGF PDGFRB PRKG1 ITPR2 PDGFRA PLCB1 LPAR1

Column: mmc1.xlsx-DOWN_U138_CPT-Gastric_acid_secretion
Genes (7): PLCB1 ADCY8 ITPR2 KCNK2 CHRM3 CAMK2D PRKCA

Column: mmc1.xlsx-DOWN_U138_CPT-Amoebiasis
Genes (8): RAB7B COL3A1 LAMA4 LAMC1 PTK2 PRKCA PLCB1 LAMA5

Column: mmc1.xlsx-DOWN_U138_CPT-Rap1_signaling_pathway
Genes (16): MAGI1 HGF EGF PRKCA VEGFA LPAR1 SIPA1L2 GRIN2A DOCK4 VEGFC PARD3 FGF7 PDGFRA PDGFRB ADCY8 PLCB1

Column: mmc1.xlsx-DOWN_U138_CPT-Calcium_signaling_pathway
Genes (14): PLCB1 PDGFRA CACNA1G PTK2B CHRM3 CAMK2D GRIN2A ITPR2 P2RX7 ADCY8 PDGFRB PDE1C PPP3CA PRKCA

Column: mmc1.xlsx-DOWN_U138_CPT-Focal_adhesion
Genes (15): HGF FYN VEGFC DOCK1 LAMC1 ARHGAP35 PTK2 PRKCA PDGFRB EGF PDGFRA VEGFA ITGA2 LAMA5 LAMA4

Column: mmc1.xlsx-DOWN_U138_CPT-PI3K-Akt_signaling_pathway
Genes (18): EGF FGF7 HGF PDGFRB LPAR1 VEGFA LAMC1 TGFA MAGI1 VEGFC LAMA5 LAMA4 PTK2 ITGA2 PRKCA PDGFRA GHR EREG
